Paper: PMC7160248
Source: Rummagene, which extracts columns of genes from supplementary tables. Genes are given as human symbols even where the study used another organism, and not in the table's order.

Column: DataSheet_1.docx-7-Chlorotype
Caption: Dong et al., 2012. Detailed information on the primer sequences is shown in the **Table S1**  Click here for additional data file
Genes (10): C12orf57, C2, C3, C4A, C5, C6, C7, C9, PLAC8, SUPT20H
